Paper: PMC6386910
Gene lists read by software from the paper's tables and supplementary files (Rummagene). Names were converted to human gene symbols, whatever the organism studied; row order is not kept.

Column: ijms-20-00600.nxml--Primer_Name
Caption: °C for 5 min. The primers used (designed by AlleleID 6) are shown in **Table 1**  Primers for real-time quantitative PCRBAXBCL-2caspase 3p53GAPDHNrf2CHOPGPR78HO-1xCTIL6IL8
Genes (8): GAPDH CXCL8 BAX DDIT3 HMOX1 SLC7A11 GPR78 IL6
